Paper: PMC12814181
Gene lists read by software from the paper's tables and supplementary files (Rummagene). Names were converted to human gene symbols, whatever the organism studied; row order is not kept.

Column: ja5c17359_si_001.pdf-7-Unnamed_0
Genes (10): C3, C12orf57, C4A, C5, C2, C6, SUPT20H, C9, PLAC8, C7
